Paper: PMC7491122
Gene lists read by software from the paper's tables and supplementary files (Rummagene). Names were converted to human gene symbols, whatever the organism studied; row order is not kept.

Column: 12862_2020_1669_MOESM8_ESM.xlsx-DQB1_B-Pair_DQB1_B; 12862_2020_1669_MOESM8_ESM.xlsx-DQB1_C-Pair_DQB1_C; 12862_2020_1669_MOESM8_ESM.xlsx-DQB1_A-Pair_DQB1_A
Caption: DQA1 and B ~ C in the majority (more than 70% and up to 9**8**)  Additional file 8: Additional Table S8. Global linkage disequilibrium estimated by PRS test between pairs of loci and proportion of haplotypes in significant linkage disequilibrium for each human population sample
Genes (5): AMN, ARSL, PACC1, REG1A, TWIST2
